Source: Rummagene, which extracts columns of genes from supplementary tables. Genes are given as human symbols even where the study used another organism, and not in the table's order.

Genes (20): TSPYL2 MYH6 SORBS2 RANGAP1 PHLDB2 SERPINA3 SAP18 TKT PRKCD ZDHHC9 TUBA3D TIPARP RASD1 ZFP36 ZNF415 TUBA3E TUBA3C S100A9 S1PR3 SOCS1
Column: MI2022-2024974.nxml--Gene
Caption: the constructed neural network model, Gene_Weight of each gene was obtained, as shown in **Table 2**  Feature gene weightsMT1XMT1MMT1AMGST1METTL7BMAP3K6LYVE1JAK2IVNS1ABPINPP1IFITM2FCN3DYRK1BDDIT3CHRDL2CHN1CEBPDCDC42EP4C1RAP3M2

Genes (20): MT1A AP3M2 CHRDL2 JAK2 LYVE1 CDC42EP4 INPP1 DYRK1B MT1X FCN3 CHN1 MGST1 TMT1B MT1M DDIT3 MAP3K6 IVNS1ABP C1R IFITM2 CEBPD
Column: MI2022-2024974.nxml--Gene_1

Paper: PMC9500244
